Source: Rummagene, which extracts columns of genes from supplementary tables. Genes are given as human symbols even where the study used another organism, and not in the table's order.

Genes (6): GAPDH, IFIT1, RIGI, IFNAR2, IFNAR1, ISG15
Column: main.nxml--Name
Caption: to the endogenous levels of GAPDH. Primer sequences used for RT-PCR are listed in **Table 1**  Oligonucleotides used for quantitative RT-PCR analysis or plasmid conductIFN-βRgRNARIG-IIFIT1IFIT44ISG15GAPDHIFNβ promoterIFNAR1IFNAR2

Paper: PMC7117263
